Source: Rummagene, which extracts columns of genes from supplementary tables. Genes are given as human symbols even where the study used another organism, and not in the table's order.

Genes (17): PARP1 PARP10 PARP11 PARP12 PARP14 PARP15 PARP16 PARP2 PARP3 PARP4 PARP6 PARP8 PARP9 TIPARP TNKS TNKS2 ZC3HAV1
Column: jir-14-1827.nxml--ARTD_Name
Caption: biochemical features. Enzymes once classified as PARP are now called diphtheria toxin-like ADP-ribosyltransferases (ARTD) (**Table 1**)  Comparison of ARTD and PARP Nomenclature18,22PARP1PARP2PARP3PARP4PARP5aPARP5bPARP15PARP14PARP9PARP10PARP11PARP12PARP13PARP7PARP16PARP8PARP6

Genes (15): PARP1 PARP10 PARP11 PARP12 PARP14 PARP15 PARP16 PARP2 PARP3 PARP4 PARP6 PARP8 PARP9 TIPARP ZC3HAV1
Column: jir-14-1827.nxml--PARP_Name

Paper: PMC8110256
